Paper: PMC5516927
Source: Rummagene, which extracts columns of genes from supplementary tables. Genes are given as human symbols even where the study used another organism, and not in the table's order.

Column: v1.xml-Table_4-Protein
Genes (12): VCAM1, FOXO1, VEGFA, PRKAA1, PTEN, IGF1, STAT3, PIK3CG, IGF2, IGF1R, INSR, PPARA
